Paper: PMC3874034
Gene lists read by software from the paper's tables and supplementary files (Rummagene). Names were converted to human gene symbols, whatever the organism studied; row order is not kept.

Column: pone.0085093.s003.xlsx-dbVAR-GeneSymbol
Caption: Galaxy and accession numbers translated into gene symbols. Published CNV datasets are supplied in **File S1**  Allelic expression gene lists and CNV coordinates and their associated genes used in the study. (XLSX)  Click here for additional data file
Genes (1981): LRP5, PPIAL4E, ARID3A, KRT15, OR4Q3, AGRN, ZDHHC8, CRHR1, SPEF1, MMP23B, POTEG, C19orf25, HCN3, ATP8B3, DPP6, PCGF3, PFKL, SATB1, FBRSL1, LRMDA, TMEM50A, TAS2R43, RNF215, ENPP3, GJC2, KRTAP10-5, HNRNPCL1, LCN6, FRMD1, CCL20, TASP1, PUS3, SCFD1, CHRND, VN1R5, KLHDC2, FLNC, GTF2H2C_2, SLC29A4, SP140, AMPD1, PSG4, GAS6, HOXA6, TBC1D5, FRG2, UFD1, BAALC, DDX51, RPL18, RAB40B, SLC16A3, CLTCL1, TBATA, CDK5RAP2, TTLL10, CD300LF, DEFB107A, FRG2C, NUDT14, OR4N4, OR2T8, ZNF705D, USP17L26, OR11H1, ENTREP3, GPR142, SLCO5A1, PRAMEF10, TFAP4, ADM5, PCDH15, ULK4, OR2A25, PLEKHA5, KRTAP10-6, MZF1, CHEK1, RPGRIP1, SLC39A3, SYT15, CDC42EP1, LPCAT4, SPTBN1, DIRAS1, NBPF3, MAEA, LCE2D, KRT85, FAM90A10, SMN2, AJUBA, DENND5A, NOX4, TARP, SOS2, E2F4, ACAP3, COCH, GOLGA6L1, BAGE5, PPL, METTL17, UPK1B, KRTAP12-4, CCNL2, FAM241B, APBB2, SYT11, TTLL2, ARHGEF35, AURKAIP1, PSMB11, SP100, LCN8, PRAMEF20, ARF1, GSTT2B, PRSS56, FGF19, GSTT1, UNC93B1, MOV10, NIPSNAP2, LACTB, PRAMEF2, COL9A3, AP4S1, GATD3, ANTXR1, GRAMD4, RBP3, UPK3BL1, IGFBPL1, HFE, CGB5, GOLGA6L9, ZNF496, POLR2E, KRTAP1-3, FNDC11, SLC25A1, PANX2, KRTAP2-2, NME7, BAGE3, OR5L1, OR2B11, WNT3A, HDHD2, DCAF5, SLC7A8, OR4N5, WASHC2A, SPDYE2B, KRTAP10-7, EDDM3A, KRT9, DCAF6, CD226, MRGBP, DGCR2, RASGRF1, LEPR, CFHR3, PSMD7, SSB, C17orf67, SEMA4D, KCNQ2, LOC391322, ZNF658, MYOZ3, SHANK2, AP5S1, DNAJC27, HIC2, ZNG1F, P2RX2, GAK, TPPP, TPTE, RASA4, KRTAP10-3, PRCP, CBR3, CASTOR1, PTOV1, USP17L1, SOCS6, SYNDIG1, DAZAP1, SERPINF1, TSSK2, DDTL, BAGE, SLC27A5, DDT, ESS2, ALG1, CCDC157, KRT16, CLEC18C, JMJD8, C19orf73, HDAC10, OR2L2, TRMU, BAIAP2, SEC24C, MAP4K5, GOLGA8F, PTPN22, C1orf35, CORO7-PAM16, MTAP, ELOA2, MTMR10, H3C13, OLFML3, CARD9, AIFM2, PTPRD, CIMAP1A, SEC14L3, HLA-DRA, MCRIP2, OR4M1, TMEM18, TEX55, GRM5, DNAJC15, TUBGCP6, PLEKHG4B, PARG, KRTAP3-1, MPST, TMEM132C, ZNF124, KRTAP2-1, NAIP, CES2, KLHDC1, BAGE4, EDIL3, MORC3, PATE4, PNPLA3, OR2F1, H2AC19, HOXC9, OR10G3, MACROD2, POLR2J3, SMYD4, HOXA4, CSNK2A3, TRIP13, CDC45, CABP5, KRTAP10-10, ZNF718, CLEC11A, JMJD4, WDR81, HOXD3, TMPRSS6, NR3C1, ATP6V1C1, OLFML2B, OR4K13, OR10AD1, CHRM5, APEX1, LHX3, POTEB, FSCN2, PSG3, KCNJ14, OR4N2, SLC6A16, HSF4, BOLA2B, NDUFAF8, ALG10B, TBC1D3C, LCE4A, PYCR1, ZNF488, CDK11B, CFHR4, UBR3, TBC1D3B, SRP19, MSANTD3-TMEFF1, LCE2C, ZNF557, KLF10, CREB3L2, PLEKHM1, RMND5A, ANAPC1, STEAP2, ARHGAP45, CDK13, NPTX1, PRAMEF4, USP17L5, GOLGA8A, CNTNAP3, HADHA, SRL, TMEM191C, NLRP3, SNAPC4, NAALADL2, MAF1, HLA-G, CCL4L1, COPB1, PRAMEF19, HOXA13, NRP2, FOXD4, THOP1, SPHK2, TMEM259, CA11, LRR1, RNASE12, OR4K14, TEX19, CAPN5, POTEM, C1orf159, ATP6V1F, PRAMEF11, GPRC5C, GPSM1, SYT16, IZUMO1, GTF2H2C, TANGO2, ART1, UQCR11, NPB, KRTAP2-4, RAB8B, SLC22A15, ADAMTSL5, HLA-DQA1, DIPK1B, MBD3L5, RHOT2, CD300LB, OR5AU1, WDR72, PPP1R27, TP53TG3B, RNF103-CHMP3, URI1, ZNG1E, DENND6B, SEC16A, KISS1R, FMN1, ATAD3B, MRO, FAN1, OR2G3, TSPAN2, STAG3, CDKN2B, INTS15, SUPT16H, HOXA9, ENOX1, EML6, PIH1D1, ARVCF, TMEM208, CTAGE6, DBP, UBE2J2, CD160, DUSP12, GRWD1, OXLD1, CHRM3, GOLGA8O, AMBRA1, AGAP1, HOXD1, TEP1, EIF4EBP2, FCGR2A, SACK1G, SERPINB2, WDR97, RXFP4, FCGR3B, ASIC2, PRPF8, RAC2, PDLIM1, VANGL1, HOXC8, HOXD10, SCNN1D, CDKL1, DENND2C, CSTA, KIF21B, AGAP4, KRT83, KCNE3, CFAP69, WDR26, SGTA, PLGLB1, MRPL55, USP17L11, FBLN1, OR11H4, RHBDL1, CKMT1A, SLC52A2, HLA-F, SPON2, TRADD, METTL9, CARS1, CD300LD, IRF5, KIR2DL3, EWSR1, SHANK1, NFAM1, TGM3, CSNK1D, SERPINB11, DTNB, NUPR2, IL4I1, NFU1, TIGD6, OR2M3, TIMM22, AARS1, CPNE7, FGF4, FBXL6, NRAS, INTS11, SIGLEC16, FOXF1, ALDH16A1, ZNF280B, CACNA1B, PSG1, TGM6, ZNF91, MYL7, USP17L24, RAB10, PDXK, PDZK1, TYW1B, SMOX, VRK3, KHDRBS2, SERPINB10, TYSND1, FAM90A1, CDKN2A, HAUS4, OR2M7, OR4F16, NPLOC4, TTLL12, PPP1R2, SECTM1, BTBD2, SLC26A1, GPR161, SERPINF2, OPN1SW, FAM174C, ONECUT3, HLA-C, FASN, DAW1, SFRP4, CCDC137, POLR2J2, TCAF1, TTC5, ZDHHC4, BNIP3, ANTKMT, SDCCAG8, CD300A, BSPH1, WNT5B, SLCO1C1, PRAMEF6, TAFA3, VAV2, HHAT, KANSL1, AP1B1, EEFSEC, C14orf93, ODF1, RRAD, GPS1, PCSK5, RRAS, FOXD4L6, RUMY2, RIMBP3B, GGT1, PRSS2, AKR1D1, ATF6, ZNF114, SSTR3, UBAC1, SLBP, SCRT1, PDCL2, CRKL, DLG2, CLEC18A, DLC1, ELSPBP1, TMEM240, IER3IP1, SPAG11B, SERF1B, RNF212, OR4C6, PNPLA5, SEC14L6, MDK, H3C15, TRIM28, ZDHHC11, CD8B, NOMO1, HOXC10, RHCE, MBD3L4, SFTPA2, SELENOO, SUGCT, PRAMEF17, CREBBP, ZNF862, METTL5, CPLX1, LGALS2, GOLGA8G, ACRV1, LMTK3, KIF25, LEP, VPREB1, ARHGDIA, CLEC18B, DUS1L, DGAT1, PPIAL4C, FOXC2, LCE3A, OR2L5, GGTLC2, PPARGC1B, NBPF4, TAS2R30, MROH1, PSG2, RNASE3, SLC9C1, CPEB1, USP17L18, ZFP64, SNAP47, HSD17B14, OR11H2, HEATR5A, ECEL1, RPS15, PRAMEF13, MCAT, ATPSCKMT, HSPA6, GRAPL, IGSF11, FAM216B, RNF223, TP53TG3, GPX4, FCRLB, NPY4R, KRTAP1-1, REM2, LIF, CORO1A, RPTOR, PDPR, DPEP1, CACNA1S, FUZ, FAM86B1, CSNK1A1, LHB, PTN, NCOA3, DPP10, NDUFS8, HOXD13, CAPZA1, ALDH3B1, HRC, PATE3, OR11L1, METRNL, LRIG2, GYPA, NADK, HOXD11, FMO1, KRT19, MRPL20, BCR, OR6S1, PRF1, FAAP100, DPY19L2, FAM181B, ICOSLG, NOC2L, AZIN1, PRR5, NBPF6, AKT1S1, CRYBB2, CDC16, REXO1, RIBC2, CTAGE15, TBC1D28, MRPS17, USP17L29, IGSF6, KRTAP4-11, CAMSAP1, SRSF7, BET1L, SP140L, CYTH2, ASB8, APOD, SPDYE3, KIR2DS4, SEMA6D, ZNF148, DEFB4B, RASIP1, CBX4, GBX2, ARL17A, PTPRR, H2AC25, TNK2, RGSL1, PRAMEF9, CDH24, DLL1, DNAI2, GADD45G, PLEKHA4, CHRNG, CCDC78, FBXW10, TAS2R46, CDON, PFKP, MFSD6, RIC8A, DCXR, ALYREF, H4C14, PNP, ZSWIM8, NLRC5, MXRA8, CTAGE9, KRTAP10-2, OR4K15, ZNG1A, ANKRD65, STRN3, SCAF1, KLHL17, UPK3B, ABR, TVP23B, DEFB103A, C22orf39, ARL17B, HSPA12B, AMY1B, PTK6, OR4F17, USP17L2, FCGR3A, CDK11A, PDE6B, FOXD4L5, KRTAP12-3, PES1, PLGLB2, CCL3L1, PI4KA, USP17L27, HLA-B, DOP1B, DNAAF2, TULP2, EMC7, USP17L15, OR2AK2, CLK2, CCNE1, DGCR6, UBE2M, KRTAP1-5, STX8, FAM20C, COIL, ASTN2, CTAGE4, SERPIND1, MUC4, COMT, IL17REL, NODAL, LRRC37A, PRPSAP2, TP53TG3D, RYR3, OBSCN, CABLES1, ZNF473, CHMP1A, TTYH2, ZNF107, CA10, PRRC2C, ZNF92, KIAA0930, DEFB109B, SLC9A5, GPHRB, DNLZ, MAGI3, SCX, CAMK2G, OXR1, TLCD2, CETP, TBC1D3G, RASA3, CASP12, KIR3DL2, UGT2B17, AGGF1, SLC12A6, BRD3OS, SERPINB7, NOTCH1, GPR25, ZFP42, APC, AP4B1, DGKZ, P4HA3, PDE6A, ZNF641, RTKN2, KLHL33, COP1, SPATA31C2, SGCZ, LIG1, CCT6A, SRPK2, TRPM2, NUP62, OR10G2, AMY1A, SLX1A, CROCC, MED15, GON4L, MAB21L3, EMID1, OR4K2, TAS1R1, LCE1D, DAD1, SLC28A3, MRPL40, CFH, UNC93A, GJD4, CGB7, SLC12A3, ZNF705B, CCNB1IP1, TRIM49D1, POMZP3, PERM1, DHDH, KPLCE, PRRG2, TRIML1, RTTN, DUX4, RANBP1, BAG3, DEFB130A, ARHGEF37, WDR90, KCNA7, LPP, TUSC3, VCPKMT, EEF2KMT, HES4, GTSE1, FMN2, CIRBP, TSKS, GPR132, CLDN5, INAVA, PRSS58, RPL13A, LMLN, TIGD1, POU5F1B, EVX2, WNT2B, DDX11, RASA4B, MYADML2, NOC4L, HLA-DQB1, FMO2, CHRM4, GOLGA6L4, KLF16, NPFFR1, DRC8, SULT2B1, RHOU, SPECC1, FAM25G, OR2C3, GALNT18, SLC35E4, CCL3L3, PAPOLB, RNASE7, TP53TG3C, SLC12A8, KIR2DL4, VWA1, MAVS, OR2A7, CRISPLD1, BOP1, OCLN, LGALS9B, UGT2B15, ATF5, VAMP4, POTEE, TMPRSS11E, SLC7A4, PPM1J, HGS, PPP1R12B, RNASE10, DEFB131A, GALNT9, FAM86B2, KRTAP10-4, RNF24, AEBP1, LCE2A, TMEFF1, PSG5, EMP3, GDF10, PRODH, SIKE1, CBX6, LCE3D, AP2A1, NAGPA, MAPK4, GREM1, KIF19, GPHRA, SLC16A1, CIMIP4, PPIAL4D, SYT3, ARHGAP11B, ZNF730, RUMY1, SIRT7, FN3K, RAB30, PIAS2, AMY2A, EFNA2, AFDN, NPTXR, PPDPF, OR5D13, MROH2B, TMEM250, TYR, NUP50, DKKL1, KRTAP12-1, KRT86, POLD3, MICA, FCRLA, CIAO2B, FBXL8, GEMIN6, OR4E2, HOXA5, CCDC136, DMAC2L, AMY2B, PI15, FGF3, EI24, SALL2, NXN, OXA1L, DEFB106B, TRIM77, ST7L, PRAME, NSD2, SCG5, WIPI2, SLC15A2, OR2A2, KATNAL2, GSTT2, CACNA1C, PVALEF, HEXD, ADISSP, KRT36, TRIOBP, CREB3L1, MAFG, EPDR1, NUCB1, RNASE4, LIN7B, ARHGEF40, NOSIP, LRWD1, ATP1B1, HOXC13, SPAG11A, OTOA, TMPRSS11F, OMP, PRAMEF1, PRMT5, BCAT2, LRRC3, CHMP6, SLX1B, USP17L21, SDF4, OTOF, SEC14L5, SUN2, ALPI, ENDOV, BRF1, PTH2, ATAD3A, ISG15, SPRY1, GGA1, HMX1, KRT17, CBX8, ALG1L2, NBPF14, COL20A1, LTBP1, EVPLL, HERPUD1, UGT3A2, RAB37, ILDR1, DDIAS, ADAMTS14, RNF213, HOXC5, SACK1E, DNAL4, TAS2R19, USP17L19, HECTD1, OR4F3, HIRA, IGSF9B, NPIPB3, KRTAP4-7, RNASE2, ELFN2, PLXNC1, CCDC184, GRIN3B, QNG1, PPP2R2D, YY1AP1, CDH16, FZD8, PATE1, FGF20, LCE2B, C8orf48, PIP4P1, RAB6D, CYS1, HNRNPK, PLXNB2, MIOS, GDF2, PEX14, ANAPC11, CCT5, SAR1A, FTL, OR5D14, SRMS, FAM25C, SHLD2, FAM162A, GTPBP1, STRC, PRAMEF22, ADGRF3, WDR45B, SMG6, ARHGAP11A, RBM22, ZNF365, CHTF18, LMBRD2, RNASE9, CNN2, SHMT1, RTN4RL1, TXNRD2, TOP3B, CFHR1, MSLN, NPBWR1, ZNF705A, MICALL2, KHDC4, MAPK11, CDPF1, LMTK1, PRAMEF8, SERF1A, TMEM191B, CASZ1, ZNF74, ANKRD18A, DISC1, TMEM132E, USP17L12, RNASE11, RGPD1, IBA57, DOCK8, SCARF2, OR2W3, TSPAN10, CGB8, DGCR6L, ADAMTS7, OR8D1, SOCS7, C7, CENPB, DCTN4, CSMD1, USP17L20, GSTT4, OR8D2, TMEM129, RNASE13, BIRC7, HGH1, BTBD17, ATP5ME, ARHGAP8, SERHL2, MUC20, FGFRL1, OR4C12, DIDO1, FRG2B, CYTH4, ANXA4, IMMP2L, NOTCH2, CYP2E1, DPH1, RUVBL1, MATCAP1, ADCY10, LGALS9C, EPN2, TRIML2, GAREM2, FCGRT, WDR24, PLEKHG5, UVSSA, CCDC57, FLT3LG, HLA-DRB1, OR4C13, MBD3, USP17L10, S1PR3, CD7, HAGHL, SLC35E2B, NBPF8, ARFGAP1, PP2D1, FCGR2C, C19orf81, TMEM242, KIF3C, GNG13, B3GNT9, ZNF595, SLC5A10, MSANTD3, SPDYE1, NTN5, LCN15, EYA2, H2BC26, OR4F29, FGFR3, PPFIA3, ZDHHC14, OR2A12, CDC14C, ZNF695, TRIM64, EN2, IRF3, TAS1R3, SF3A1, NKD2, ART5, NDRG2, CHD8, CNTNAP3B, SELP, RNASE1, ABHD4, TNRC18, LRP10, H2BC18, FOXO3B, RAB2B, KIR3DL1, MRPL12, MSI2, PTPRB, LRRC45, ZNF804B, ANKRD20A1, ZNF669, MAPK12, SP110, PGBD4, NBPF10, L2HGDH, PSMB5, HYDIN, BRD3, RPA3, MMP14, GRIN2D, USP18, CSTB, OGFOD3, TBCD, TMEM184A, DEFB103B, PRR20E, H3-4, RUVBL2, CDC25B, DEFB104A, HOXC4, PRSS38, ZNF724, PSG11, KDELR1, GID8, FMO4, MFNG, UBR5, NHERF1, DIP2C, SYCE1, RNASE6, HOXA3, MYL5, USP17L13, GPRIN2, SYCP1, CGB2, DEFB105B, ADGRE1, PTPRN2, GOLGA6L6, SLC17A9, PLEKHG4, SAMD11, PWP2, MEX3D, IDUA, SYNPO, NBPF1, FBXL16, B4GALT4, RPUSD1, HLA-A, BHLHE23, SLC7A7, TCFL5, FAM53A, CES3, FUT1, SULT4A1, RNASEL, CES4A, CASQ2, OR4K1, PGAM2, RHBDD3, HLA-DQB2, SIRT3, NUTM2D, PRR20D, FOXL1, DBNL, MRPL45, KRT81, SCAMP3, TNFRSF25, SKIDA1, DAP3, OSBPL11, DGKI, ATAD3C, MLLT10, RAB5A, FRMPD2, P4HB, SYT6, PDCD1, SLC25A10, MOV10L1, ANG, TBC1D3F, KLHL23, RPS17, GYPE, TRIM17, HMSD, C16orf89, KAT2B, PRAMEF7, CHRDL2, ATP5F1D, RGS16, SEC14L4, TRAPPC10, AKAP1, PLK5, CIB4, ZNF516, CTTNBP2NL, STK11, HELZ2, USP17L30, CHRNA4, OR4L1, HLA-DQA2, FNDC10, NME8, G2E3, NPEPPS, AEBP2, TRMT2A, HIC1, TMEM278, EXOC3L1, CATSPER2, SULT1A3, AMY1C, PPME1, HMGXB3, OSGEP, TMPRSS11A, OR11H12, GAS2L1, PRR20C, USP17L3, KMT5B, CGB1, POTEC, POU5F1, ZBTB45, HOXC12, TST, HOXC11, SPDYE2, EFR3B, ATP6V0E2, HADHB, PTCHD3, NAT9, AVEN, INTS1, TTC38, PSMA1, FHOD1, PPIAL4G, PSG8, GFPT1, HOXA2, PPM1L, SEC14L2, ALKBH4, GOLGA8B, ANKRD30BL, SYNGR4, BIK, RHD, PSG9, USP17L4, SCGB1C1, MORF4L1, KIF27, PARP2, LRRC37A2, OR2M4, GRHL1, PARD3B, CCL3, CIMIP2C, KRT14, ASXL2, RSBN1, RUSC1, PUS7, UGT2B28, NEUROG3, C14orf119, PLAU, GKN1, C1QTNF12, CCL4L2, RAC3, MMD2, UBE2L3, PDE6G, CCDC90B, H3C14, USP17L8, SLC12A7, CORO7, TMEM121, DTD2, ADORA2A, DEFB107B, CHRFAM7A, ARF6, MGAT2, ZNF705G, PKDREJ, NOL3, OR2L8, RIMBP3C, RASL10A, RFLNB, TBC1D3H, PANK2, UBE3A, CNTN4, REEP6, ZNF670, PPARA, SPHKAP, METRN, NDST2, SH3BP1, PFKM, OR2F2, CD37, CEBPE, SLC39A2, HYLS1, ZNF280A, RADIL, ULK1, SLC38A10, GOLGA8T, RPL36AL, ADAT3, TAFA5, PRAMEF18, ADCY9, FOXD4L4, PRR5-ARHGAP8, CAMSAP2, NOP10, NUTM1, LIAT1, TRIM58, AHCTF1, TMEM263, MCRIP1, ACTG1, GOLGA8S, ANKRD42, SPATA31A1, CASTOR2, KIR2DL1, KCNH8, OR6B1, PNKP, INPP5F, H2AC18, ZMYND8, STT3A, CARD10, ODAD1, OSM, KCTD17, TRPM4, TSPEAR, BOLA2, SNRNP70, CDRT15L2, GABRG3, IQCB1, FRG1, TRIM25, BLZF1, MAFK, BAHCC1, POTEH, OR5D18, TRIM33, QSOX2, SCUBE2, SLC49A3, SCAMP4, NHLH2, P2RX6, MIB2, OR2A1, NRIP3, TEAD2, DRC1, CHAF1B, NBPF9, ARID1B, DGKQ, SLC2A14, ANKRD36B, CNPY1, OR13G1, FOXK2, NGF, BAX, GUK1, CRHBP, ORAI2, BCL2L12, TMEM175, CNIH4, RPL38, CSF2, PRAMEF5, NUTM2A, PPA1, DDX25, PHF21B, RIT1, TOX4, TAS2R31, LCN10, UBN1, PRSS1, EXOC1, YDJC, OR2L3, LCE3C, NKAIN4, OR2A4, JAG2, ACSM6, POFUT4, SLC17A7, OR2M2, TCAF2, SPATA33, NVL, WDR18, PHOSPHO2-KLHL23, PTPN13, ESPN, PUS1, BCL2L15, DGCR8, SECISBP2, FEZ1, FDPS, GP1BB, SUMF2, KRTAP10-8, IL3, ARHGEF5, PCF11, NOMO3, PDE4DIP, USP17L7, RIC8B, RGPD2, DGKE, TBC1D17, NSF, PAM16, RNASE8, HOXD12, FGF21, XKR4, CBX2, ARID5B, POLE2, EBF2, MSTO1, FMO3, HERC2, SMC1B, C11orf24, MGAM, KASH5, OR2T12, NOL12, ENTR1, SCPEP1, FCGR1A, REEP5, CKMT1B, WASHC2C, AGAP9, RNF187, ZNF713, GALM, ZBED3, OR2A5, PMPCA, RCN3, EPSTI1, OGFR, TMEM41B, CBARP, EEF1A2, RFNG, DOK6, OR2G2, GYS1, TRPM1, COL13A1, LCE1E, GCK, ACIN1, MEGF9, TSHB, SELENOI, MPLKIP, GTF2H2, TSPO, SLC19A2, SPRN, KRTAP4-8, ZNF728, HLA-DRB5, DIS3L2, ZNF750, SBNO2, YTHDF1, EIF5AL1, TACC3, DCLRE1B, LTO1, PLA2G4C, RHOC, ZNF717, AIRE, CERK, SORBS1, TNFRSF4, CLDN12, PATE2, KATNBL1, TPBG, PRR20B, CCL4, AIFM3, RNF169, RNF115, CD8A, OR4K5, QTGAL, NBPF15, B3GALT6, CSNK1G2, RBM23, USP17L17, TBC1D10A, APLP2, OVCA2, ANKS1B, EMC4, SPACA4, PITRM1, TNFRSF18, MROH9, GNG7, ALPG, ACSL6, HIPK1, AGPAT2, ZNF219, AP5Z1, TEKT4, CHCHD2, PRMT1, LRRC20, VOPP1, GMEB2, DNMT3L, GNB1L, PGM2L1, ATL2, OR2A42, OR6F1, ISM1, HMOX2, MBD3L3, NEMF, EVX1, OR14A16, RPS29, TCF3, ZIC5, SPATA31A7, IGLL5, HOXA7, MRPL52, DUSP22, CASR, PKLR, ABHD17A, SERPINB8, LRCOL1, PVRIG, CSDE1, APC2, METTL3, HOXC6, CHMP2A, SFRP1, OR4F5, MIX23, UTS2R, RPH3AL, OR4K17, PLEKHN1, CPTP, SCUBE1, ANXA8, NSUN7, PDHA2, TBX1, LRRC75B, USP17L25, ADCY3, H4C15, FOXK1, CIAO3, OSBPL5, ASAH2, RFX4, TCIRG1, UGT2B11, SULT1A4, UPK3A, SPATA31A3, CTSH, CHRNA7, FN3KRP, PHAF1, CEP170, SOX1, CDK10, MACROH2A2, EDDM3B, GCSAML, OTUD7A, GOLGB1, OR11H6, MIDN, MICU3, POLDIP3, POLD2, PHKG1, TMEM255B, MARK3, BCAS2, USP17L28, CD200, GTPBP10, SNAP29, OR4F21, LIPT2, LZTR1, KLHL22, KRT13, ANXA8L1, DVL1, DNAJA3, ZNF853, CD86, NMRAL1, SIGLEC11, EIF5, PALD1, DEFB104B, NOL9, GAL3ST1, SKP2, NTF4, SPDYE8, MBD3L2, KRTAP4-12, CYBC1, HOXD8, EAF2, RPA1, RRP7A, PPIAL4A, ALPP, OR2T33, CCDC181, CFAP410, GYPB, NACC2, SSU72, HOXA11, EFHB, ABCA7, NOS1AP, CHKA, LCE3B, HOXA10, HOXD4, SNRPD3, MTHFSD, FAM90A7, EGFL7, NOTUM, LETM1, PUSL1, MED25, IBTK, SLC26A2, PRAMEF15, ZIC2, RPS27L, MYOC, KCP, CATSPERQ, AAK1, CARD8, PPIP5K1, CD300C, CHCHD1, STPG2, KIR3DL3, F5, SHC3, RPS11, IRF4, TRIM64B, TIPRL, LCE1F, OR2A14, TMEM253, HNRNPLL, CELSR1, CTBP1, NMU, CNTN6, NEMP2, TMEM143, RRP1, DEFB106A, FBXL14, KRTAP2-3, FCGR2B, CCDC116, SLC38A12, PPIAL4F, DNMT3A, STUB1, LRRC37A3, IGLL1, GARIN6, NDUFS7, GRAP, VASN, SMN1, SLCO1B3, TBC1D3, SDF2L1, OR1C1, OR5L2, OR2M5, ALDH1B1, PHTF1, OR11G2, CPT1C, DEFB4A, SFTPA1, RTL10, POMC, TEPSIN, KRT84, TRABD, OR4M2, EIF4E2, AHR, MYO7A, GOLGA6L10, GSC2, SLC2A3, PDXP, SNX4, THAP7, PCYT2, POTED, KRTAP1-4, C1QTNF6, WNT9A, PILRB, ELMO3, AGPAT3, CPNE2, SPATA31A6, TPPP2, EXOSC6, SGO1, UPF3A, NARF, TCN2, H1-7, MAMSTR, INPP5E, CCND1, BRD9, KRTAP10-9, PELI1, PSG7, OR2L13, TSPAN15, PTPN20, ASB18, UPB1, DRC11, USP17L22, POLR2J, MISO1, POLM, DEFB105A, MTFP1, RTN4R, SIRAL2, PSPH, KLF11, CD300E, MPC2, PRR12, KCNK3, ARHGEF2, KRTAP12-2, WNT7B, WDR5, PIM3, PDXDC1, PRR20A, LGALS1, ASH1L, TNR, ABCC6, SPATA31A5, PPP1R15A, TRIM11, MMP17, KRTAP4-9, PSG6, GUCD1, FUT2, KRTAP10-11, LPL, KPRP, HOXD9, ASPSCR1, HSF1, PCSK4, GAMT, KRTAP10-1, GPR179, FSTL4, HOXA1, IL2RB, RIMBP3, STK33, GGTLC1, ARL16, HNRNPC, ENPP1, SLC35D4, CHAMP1, RCC1L

Column: pone.0085093.s003.xlsx-Stefansson_et_al-GeneSymbol
Genes (662): FOXP1, FOXD1, ADGRG7, POLR2E, ONECUT3, ERBIN, PUM3, MPRIP, FILIP1L, DOC2A, DTYMK, PI4KA, ZBTB44, RAB3C, ESYT2, PIGL, SLC1A1, CYP20A1, SNAP29, NBEAL1, TEKT3, PEMT, NEURL3, ADI1, NFRKB, MYT1L, POLR3E, C16orf54, CFD, FARP2, STX19, OR5K3, BCL7B, ANKRD23, CCDC89, FAM110C, B9D1, METTL27, MIEF2, MRM1, NBPF10, PCSK4, UQCR11, MACROD2, FBXL18, THAP7, ASPHD1, GAL3ST2, PTBP1, RUNX1, ADAMTSL5, AOX1, CD274, FSCN1, HNF1B, SMN1, SREBF1, FIMP1, WDR18, FOXO3B, RIC1, SEMA3D, ACP6, INSL4, PDE4D, SGO2, PLGRKT, PIGW, DHRS11, KCTD13, SMARCA2, OTOA, SLC51A, PDXDC1, CIMIP5, KCNJ5, NRXN1, C17orf78, REXO1, FAM178B, PLPP6, SMCR8, PPP4C, TNRC18, EIPR1, KIF22, MBD3, SOX11, SNRPN, FGF22, FAM20C, GTF2H2, TAF1B, GOLGA8S, CDH13, SMIM15, KIF2A, FCHO2, NDUFB3, DIMT1, CHRNA7, KLF11, RNF112, BOK, MIDN, TRPV2, MOB4, SLC30A5, UBB, VIPR2, MTMR10, GGTLC2, FMO5, DRC3, ROCK2, RFC2, SF3B1, PLD6, CASP8, RAD17, AIFM3, SYTL2, SUMO1, NCAPH, ARID3A, ELOVL7, ATXN1, GDPD3, IGSF9B, NTN1, SPRING1, SGTB, FAN1, GID4, ATP10A, TMEM126A, SNTG2, ABCC1, GGNBP2, SREK1, GPHRB, BMPR2, MVP, SLC47A1, TMEM174, TRARG1, SFTPD, UQCRC2, ADAMTS8, ACTB, TPO, PCYT1A, ZNF280B, LRRC70, PLCL1, MOSMO, APLP2, SERF1A, NAIP, KCNF1, GRAP, TBC1D28, SHMT1, CSMD1, HDLBP, TP53AIP1, GREB1, DKKL1, BTF3, RAPH1, FAM227B, CTNNA3, COQ10B, MAGEL2, RNFT2, TMEM171, CDRT4, SPN, OR5K2, BARX2, ADAMTS15, YPEL3, GRAPL, DAZAP1, SNRNP70, NDUFAF2, EEF2K, NCOR1, GJA8, DLG2, ST14, OR6B2, CIRBP, MYH11, TNFRSF13B, DUSP28, PRSS57, MED16, ATG4B, BHLHA9, SNX19, PAGR1, GABRA5, TVP23C-CDRT4, CIAO1, MARF1, SLC6A16, KIF1A, ZG16, CLDND1, CLIP2, OCA2, ITPRIPL1, GABRG3, RBAK-RBAKDN, MARVELD2, CNNM4, ZNF287, ATP8B3, RNPEPL1, ZNF624, NTM, UBE3A, FLACC1, HIRIP3, AKT3, AKAP10, STX1A, OTOS, ACACA, KGD4, TAF9, REEP6, TTC19, RBAK, ADRA2B, BSG, HSPE1, UBXN7, OR5AC2, DOCK8, TADA2A, ADORA2B, ADAM17, SPECC1, CDR2, NIPA2, VPS37D, DMRT3, OR5H2, ICA1L, C19orf25, HTR1A, TRAPPC13, SPATS2L, NIF3L1, TMEM219, MAP1B, PDCD1, CYS1, RNF180, CARTPT, TMEM45B, PLPPR3, AQP12B, HS3ST3B1, GARIN6, TEAD2, CLDN3, RNF144A, WIPI2, ZSWIM7, INSL6, CENPV, ANKMY1, C2CD4C, MKRN3, COLEC11, CMPK2, FLCN, NCAPG2, QPRT, GAMT, MLXIPL, CARF, HRK, ULK2, P2RX6, JAM3, FZD9, TBC1D26, DDX52, ALDOA, TMEM237, SEZ6L2, CRKL, RNF126, MED9, NIT2, ATP5F1D, VPS26B, SERF1B, MIER2, THYN1, PDZD9, PRPSAP2, NDUFS7, CDC37L1, MBOAT2, ALS2, MAP1LC3B2, PRKN, CCDC144A, PDE4B, TBL2, PPP1R7, SLC47A2, STRADB, ABI2, MEOX2, ALKBH5, APC2, SLC66A3, DYNLT2B, EPHA6, TOP3A, TUBGCP5, ELN, SNED1, LZTR1, MPV17L, PPIL3, CNTNAP2, COL8A1, HPCAL1, MFAP4, NLGN1, RNF216, TAF3, FTCDNL1, D2HGDH, LGALS9C, SGIP1, HRC, SMN2, CENPH, METTL9, GPAT2, KLF13, COX10, TVP23C, GLB1L2, DCAF5, ANXA11, MRPS27, SYNRG, KCNV2, MYO19, KLHL22, DUSP14, CDRT15, RAI1, RLN1, GABRR3, CYFIP1, E2F6, ARHGAP45, HDAC4, NTAN1, OR6B3, CD37, BAZ1B, ATP6V1C2, ZNF469, ABHD11, TRAK2, KCTD18, STX8, CEP20, MADCAM1, DMRT2, CPOX, ASAP2, NPAP1, SACK1G, PLK5, MAF, GPR35, PRODH, PIK3R1, RCL1, MARS2, RCAN1, OR5H14, TCF3, SLC29A4, WWOX, MAPK7, ANKRD39, IAH1, ELANE, KANK1, OR5K4, ERCC8, HCN2, LRRC75A, EVPLL, MAB21L4, ATP9B, RRN3, MEX3D, TBX6, ABCC6, NBPF8, TRPM4, TRPM1, TPGS1, OTUD7A, ITGB1BP1, SHC2, PDIA6, TMEM127, OR5H15, JAK2, LNP1, GTF2H2C, PROS1, NOP58, DEPDC1B, NDN, CWC27, PLAC9, OPCML, CREBZF, ARID5A, OCLN, TLCD3B, TMEM18, KIDINS220, ZNHIT3, LMAN2L, NOL10, ANO7, TRIM43, WDR12, BDP1, PRR21, NLN, RASD1, IPO11, CCNB1, AATF, SCARF2, GLIS3, LAT2, LRBA, MAPK3, ID2, STK11, ZNF366, LIN7B, PTCD2, ALDH3A1, ODC1, SDCCAG8, ABCA7, CDK15, FAM117B, SEMA4C, OR5K1, TVP23B, NEU4, TOMM70, ADAMTS6, FSTL3, BUD23, LHX1, GTF2H2C_2, AGXT, CATSPERT, SREK1IP1, STARD7, HYCC2, TM4SF19, HERC2, FBXW10B, COPS3, PPFIA3, DYNC2I1, SLC7A4, ABR, ZFPM1, CFLAR, FBXW10, KANSL3, CLK1, ALDH3A2, SATB2, ANKRD44, YWHAQ, CPSF3, PALM, CAPN10, VWA3A, CLIC6, GJA5, OR5H6, NSUN3, DUSP2, PDCD1LG2, MCCC2, PRDM10, TIMM22, NAALADL2, CD180, CCDC125, NIPA1, ACP1, GPX4, MYO15A, DGCR6, PRTN3, PMP22, HSPD1, SNURF, COPS9, DRG2, GTF2IRD1, INO80E, RSAD2, TMEM254, ZNF716, R3HDM4, TMEM259, THAP4, SNRNP200, ARL13B, TMEM126B, GTF2I, ZNF85, ORC2, ARHGAP32, FAM174C, EPN2, TAOK2, TMEM45A, DNAJC30, IGSF6, BCL9, PTPRN2, RFX3, CDIPT, SERPIND1, BMERB1, CHD1L, CIMAP1D, VLDLR, TRAPPC12, DHFR2, CMSS1, TYW5, CCDC83, ALKAL2, PASK, KCNA7, EIF4E3, NCAPD3, FKBP6, NXN, LIMK1, NT5M, NDUFA10, PRKAB2, MAST4, TMEM270, RGS7BP, CDK7, RFTN2, NDE1, KISS1R, TBC1D23, TOM1L2, TNPO1, GLB1L3, GRIN3B, MAZ, ING5, MPP4, RRM2, GABRB3, CBARP, ZSWIM6, AQP12A, SHISAL2B, BZW1, PPWD1, BOLL, SBNO2, B3GAT1, MTERF4, LLGL1, AK3, RPS7, FZD7, GRHL1, HSPE1-MOB4, AZU1, CRPPA, MED15, NBPF11, TRIM16, MISP, KCNJ1, CRYBG3, ZNF286A, KLF16, PICALM, DMRT1, SH3YL1, ZNF280A, ZNF74, EFNA2, PXDN, RNASEH1, DCBLD2, CENPK, PRRT2, CASP10, C2orf69, C19orf73, SPATA19, ST3GAL6, CNNM3, RPS15, ACAD8, TRIM23, SPMAP2, FLII, OR5H1, STK25, RLN2, GPC1, GPR15, SLC5A10, GZMM, NFATC1, RNF168, CDC34, ANKS1B, ATPAF2, CLDN4, ARL6, ASTL, POLRMT, FER1L5, ALLC, EIF4H, ZDHHC19, RIOX2, PRAME, CNN2, SPATA6L

Column: pone.0085093.s003.xlsx-Stefansson_et_al_SZ_CNVs-GeneSymbol
Genes (66): TMEM219, GDPD3, MVP, CDRT15, SPN, ACP6, TVP23C-CDRT4, DGCR6, ALDOA, ZG16, NIPA2, NBPF8, POLR3E, TLCD3B, KLF13, ASPHD1, CYFIP1, CHRNA7, YPEL3, MAPK3, TAOK2, PRRT2, C16orf54, CHD1L, TUBGCP5, PRKAB2, PMP22, FAN1, TBX6, SEZ6L2, PRODH, INO80E, CDRT4, GJA5, PPP4C, METTL9, GPHRB, NIPA1, GJA8, KIF22, TEKT3, FMO5, IGSF6, EEF2K, QPRT, PAGR1, TRPM1, UQCRC2, NBPF11, HS3ST3B1, MAZ, FIMP1, KCTD13, HIRIP3, PDZD9, OTUD7A, CDR2, DOC2A, OTOA, TVP23C, VWA3A, CDIPT, COX10, MTMR10, MOSMO, BCL9

Column: pone.0085093.s003.xlsx-NSCgenelist-StMA-All
Genes (196): GDF15, ARHGAP22, CCDC152, RALYL, ZNF597, ARAP3, EFNA5, PTER, MBP, MAMDC2, RDH13, BRINP3, ELAPOR2, ST8SIA1, PI15, BCAT1, ADTRP, CDH20, ALPK2, RIC3, MEIOB, ULK2, ZFP3, HS3ST3B1, SFMBT2, RCAN2, PMP2, JAG2, SHISA7, TMEM132B, HS3ST3A1, CPS1, APCDD1L, MPPED2, ASTN1, STPG1, PAX8, SLFN11, KIF26B, IGFL2, MB21D2, SIGIRR, ENG, PARVB, INPP4B, PAPLN, CHST15, TASOR, ECHDC3, DPP10, FIBIN, OSBP2, SELENOP, TMEFF2, KCNIP4, NTF3, BMP2, IGF2BP3, DNAJC15, KCNK9, NECAB2, ABCC9, NELL2, HIGD1C, MGAT5B, PTPRM, CALCRL, ABCA13, HYDIN, SLC11A2, ADCY8, FLYWCH2, FAIM, GRIA1, BASP1, LMCD1, TFPI, COL5A2, VAX1, SLFN12, RNF175, PKP1, RIMBP2, HEPACAM, GRID1, RIPOR2, SLC1A2, TMOD1, ATP6V1B1, IFI16, ADGRL3, PRR16, NLRP2, PLD6, SHISA9, MYOT, PXDN, CPQ, DOCK5, GALNT13, RIN3, SNCA, SLC18A1, PTPRN2, KCTD14, PRTFDC1, NRXN3, MDFI, NALF1, ANK3, NPTX2, TNFRSF10D, SPON1, JPH4, ABRA, GALNT17, ADGRL2, FLRT2, VAX2, LEF1, ABCB1, SLC26A7, GARIN1B, ENPP2, C1QL3, MAN1A1, ZNF544, CAT, ADIRF, ARHGAP10, PLD5, DOK6, ZFR2, TP53I11, GATM, TSHZ3, ANXA2, KCNQ3, PTPRO, DLGAP1, ATP13A4, PTGS1, PPP1R14C, GARIN6, ROR1, HFM1, CD55, FMO5, DNAH6, B3GALNT1, RNF220, PLPP7, EPHX2, CDH6, CHL1, ARSG, GABRG3, ODAD2, SCP2, SLC6A15, CCDC125, BDH1, GPD2, MYRIP, CES4A, LHX2, GJA3, KANK4, TC2N, RAB38, NTNG1, SCAND3, OTX2, LAMA1, PPM1H, ITPRIPL1, MGMT, CPPED1, MYH3, ZNF610, KCNMA1, GYPC, PLXDC2, FBXW4, GASK1A, PRSS55, KHDC1, REV3L, SLC13A5, TTN, SLC16A6, SGCE, RAP1GAP2, ANKH, ATF3, OLIG2
